Paper: PMC11442281
Gene lists read by software from the paper's tables and supplementary files (Rummagene). Names were converted to human gene symbols, whatever the organism studied; row order is not kept.

Column: fpubh-12-1373649.nxml-Table_4-Gene
Genes (6): IGHMBP2, ACSF3, CSF1R, ATM, ABCD1, SLC25A1
